Paper: PMC12226243
Gene lists read by software from the paper's tables and supplementary files (Rummagene). Names were converted to human gene symbols, whatever the organism studied; row order is not kept.

Column: fvets-12-1543836.nxml-Table_3-Electrode
Genes (7): C3 C4A CD4 F3 F7 F8 SLC25A5
